Paper: PMC7039398
Gene lists read by software from the paper's tables and supplementary files (Rummagene). Names were converted to human gene symbols, whatever the organism studied; row order is not kept.

Column: v1.xml-Table_1-Gene
Genes (8): CD33, CR1, CLU, CD2AP, CASS4, ABCA7, BIN1, CELF1

Column: v1.xml-Table_1-Gene_1
Genes (12): NME8, INPP5D, EPHA1, SORL1, MS4A6A, PTK2B, ZCWPW1, MEF2C, CR1, APOE, PICALM, FERMT2
